Paper: PMC9367089
Gene lists read by software from the paper's tables and supplementary files (Rummagene). Names were converted to human gene symbols, whatever the organism studied; row order is not kept.

Column: 13073_2022_1085_MOESM1_ESM.docx-1-Locus
Caption: REViewer is designed to work with the BAM [**1**]  Additional file 1: Supplementary methods. Description of the concordance study dataset; Description of the wrapper script; Evaluation of manual review performance; Comparison with haplotype-resolved assemblies, Comparison with other visualization software; REViewer allele structure of FMR1 reference samples; Comparison of STR genotypes extracted from long-read genome assembly
Genes (27): ATN1, PPP2R2B, ATXN7, FMR1, GLS, GIPC1, AFF2, ATXN2, JPH3, ATXN10, PHOX2B, DIP2B, CNBP, FXN, CACNA1A, TCF4, TBP, HTT, NIPA1, NOP56, AR, RFC1, ATXN3, CBL, ATXN1, DMPK, PABPN1
